Gene lists read by software from the paper's tables and supplementary files (Rummagene). Names were converted to human gene symbols, whatever the organism studied; row order is not kept.

Genes (7): C2, C3, C4A, C5, C6, C7, C9
Column: MPR-29-e1807.nxml--ID; MPR-29-e1807.nxml--Criterion_or_Symptom
Caption: 0.43; fair agreement for Symptom 5 (Kappa‐value = 0.38), Symptom 4 (Kappa value = 0.3**7**)  Nine symptom classification correlation by the DC‐SPQC1C2C3C4C5C6C7C8C9

Paper: PMC7051843
